Paper: PMC10696432
Source: Rummagene, which extracts columns of genes from supplementary tables. Genes are given as human symbols even where the study used another organism, and not in the table's order.

Column: main.nxml--Gene
Caption: CRC related targets. Finally, according to DC, BC and CC values as shown in **Table 2**  Using three algorithms of cytoHubba to discover the hub genesPTGS1PIK3CGCCND1CXCL8ADRB2
Genes (5): PTGS1, PIK3CG, CCND1, CXCL8, ADRB2
